Gene lists read by software from the paper's tables and supplementary files (Rummagene). Names were converted to human gene symbols, whatever the organism studied; row order is not kept.

Genes (8): HHIP, TWIST1, WNT2, ITGA8, TBX4, CHI3L1, RSPO2, SFRP2
Column: cells-09-01371.nxml--Gene_Symbol
Caption: in CF as well as in chronic obstructive pulmonary disease (COPD) and asthma [46,47] (**Table 4**)  Up-regulated genes from the 3D dataset (CF-HLF vs. N-HLF)TGFβ3HAS-2TWIST1WNT2SFRP2RSPO2TBX4ITGA8CHI3L1HHIP

Paper: PMC7348935
